Source: Rummagene, which extracts columns of genes from supplementary tables. Genes are given as human symbols even where the study used another organism, and not in the table's order.

Genes (7): ITGA6, ITGB1, ITGB2, PECAM1, SELE, SELL, SELP
Column: JIR2017-4627384.nxml--Name

Genes (7): CD34, CD99, ICAM1, ICAM3, PECAM1, SELPLG, VCAM1
Column: JIR2017-4627384.nxml--Ligands

Paper: PMC5749293
